Paper: PMC7721644
Source: Rummagene, which extracts columns of genes from supplementary tables. Genes are given as human symbols even where the study used another organism, and not in the table's order.

Column: main.nxml--Gene_Name
Caption: that these genes are colocalized and contributing to the trait through gene expression regulation (**Table 2**)  S-PrediXcan Significant Genes in PAGE with Colocalization Probability (P4) > 0.5 that Replicated in Independent Studies in PhenomeXcanCETPTMEM258SETD9RASA2UBE2ZISCA2SLC22A4SMIM19BAK1CBLVPS45ZBTB38PGPGPR84c6orf1NLRC5SLC20A2
Genes (16): CETP, NLRC5, SLC20A2, ISCA2, ZBTB38, PGP, SMIM19, RASA2, BAK1, SETD9, UBE2Z, VPS45, CBL, SLC22A4, TMEM258, GPR84

Column: mmc2.xlsx-Sheet1-GENE
Caption: Phenotype information and GWAS sample sizes were taken from **Table S1**  Table S1. PAGE S-PrediXcan Results and COLOC Results, Related to Table 2
Genes (196): PGP, ATP1B1, MTMR11, CXCL8, ATP13A1, LILRB2, HLA-C, DUSP12, RIT1, STRBP, CLEC4F, UBAP2L, POLR3C, PEA15, ATRAID, SLC50A1, B4GALT3, NRBP1, SH2D1B, DOCK7, UQCC1, H2AC21, CCT3, MED24, GSS, RAB37, CD1E, ADCY3, GNA12, CD84, SH2D2A, BLZF1, LAMTOR2, S100A11, SLC22A4, SMIM29, HAX1, CD48, SIK3, ADAR, FCGR3B, GOLPH3L, PPIF, GPAM, SLC22A15, GPHRB, POU2F1, UCK2, ISCA2, CD247, SETD9, ISG20L2, CXCL1, CBL, USP1, MNDA, UBE2Z, C12orf43, EIF2B4, LMNA, RUSC1, SMG5, RSBN1, DDB2, MRPL9, CRTC2, PAFAH1B2, OLFML2B, BAK1, ZPR1, ATP1A1, PLEKHO1, YY1AP1, CENPW, PIGU, S1PR1, USF1, CD300LF, NMB, SETDB1, TSPAN2, ANKRD35, LITAF, MCL1, PPOX, SLC39A1, UAP1, IFI16, H2BC21, LTAP1, POGK, CASC3, SNX17, ILF2, SLC20A2, CD1D, FCER1A, GPATCH4, NAXE, CDC42SE1, DAP3, RPS10, UFC1, SLAMF8, METTL25B, CPSF2, SENP2, COPA, EIF3F, TMED1, ZNF697, TIPE2, TIPRL, FCGR2A, SLAMF6, SNX27, AUP1, GPR84, HMGA1, SAC3D1, PLA2G15, PSRC1, TMEM79, PCSK7, ITCH, DCAF8, NUTF2, USP24, RHOC, CETP, CDKN1C, CREB5, S100A6, S100A10, FCRLA, PGAP3, TENT5C, SYT11, GBA1, F11R, IL1B, RPL41, AIM2, DYM, POC5, TAGLN2, PMF1, UBE2Q1, CKS1B, LPL, GLMP, RASA2, GFOD2, GABPB2, ANTXR2, NEK3, NLRC5, IL6R, TMEM258, CD58, SLC25A24, TOMM40L, DENND4B, OGDH, GATAD2B, CD244, SEMA4A, ATG4C, CD36, NUDT3, SMIM19, VPS45, MSTO1, TMEM205, DARS1, NRBF2, DUSP23, APOM, H2AC20, NLRP3, BABAM2, SLC27A3, NR1H3, TAGLN, BUD13, RBM39, DDR1, MLLT11, MRPL24, ARHGEF2, SETD6, PARD6A, CNOT1, CISD1, ZBTB38, PMVK

Column: mmc2.xlsx-Sheet1-Gene_Name
Caption: Phenotype information and GWAS sample sizes were taken from **Table S1**  Table S1. PAGE S-PrediXcan Results and COLOC Results, Related to Table 2
Genes (205): CRTC2, BABAM2, GBA1, LIX1L, IFI16, NMB, USP24, CDKN1C, PPOX, DAP3, LILRA3, DUSP12, TMED1, TENT5C, NRBP1, LMNA, POC5, S100A10, ZPR1, SETD9, POGK, IL1B, LTAP1, F11R, B4GALT3, AIM2, TIPRL, FCGR2A, CLEC4F, FCRLA, MRPL9, SH2D2A, SIK3, CDC42SE1, MSTO1, GOLPH3L, GSS, SNX27, PIGU, BLZF1, TMEM205, MNDA, SMG5, PARD6A, PLA2G15, UBE2Z, SAC3D1, H2BC21, METTL25B, SLC22A4, ANTXR2, DYM, PAFAH1B2, TMEM79, SH2D1B, TAGLN2, TXNIP, SYT11, ANKRD35, UQCC1, UFC1, NR1H3, RIT1, LPL, CETP, CPSF2, PMVK, TIPE2, UBAP2L, RAB37, CXCL1, GPR84, PGP, RPL41, TSPAN2, CENPW, ATP1B1, ZNF697, YY1AP1, TOMM40L, GPAM, AUP1, RBM39, DDR1, S1PR1, ISG20L2, CXCL8, OGDH, CNOT1, ILF2, SNX17, PCSK7, CD1D, COPA, OLFML2B, HLA-C, BUD13, ATP13A1, TAGLN, EIF2B4, SMIM19, NEK3, APOM, HMGA1, ISCA2, LITAF, SLC39A1, NRBF2, PGAP3, ARHGEF2, CD84, S100A6, ADCY3, ATRAID, STRBP, H2AC20, PPIF, LILRB2, CD300LF, POLR3C, GPHRB, H2AC19, MRPL24, PMF1, UAP1, CD48, CISD1, H2AC21, MCL1, UCK2, SCNM1, RNF115, GFOD2, MTMR11, SETD6, USF1, CD1E, SLC50A1, CREB5, DOCK7, SLC22A15, ATG4C, CKS1B, H4C14, GLMP, GATAD2B, C12orf43, TMEM258, MED24, LAMTOR2, SMIM29, CD36, DENND4B, NLRP3, ATP1A1, CCT3, ADAR, SLC25A24, MLLT11, SLAMF8, DUSP23, PEA15, GABPB2, CD58, PSRC1, RASA2, DARS1, UBE2Q1, FCGR3B, SLC20A2, SENP2, GNA12, RPS10, CD247, VPS45, H2AC18, RHOC, FCER1A, S100A11, HAX1, NAXE, NBPF10, DDB2, ZBTB38, CASC3, GPATCH4, DCAF8, IL6R, BAK1, RUSC1, NUDT3, POU2F1, NLRC5, NUTF2, USP1, SEMA4A, SLC27A3, EIF3F, PLEKHO1, SETDB1, RSBN1, ITCH, SLAMF6, CBL, CD244

Column: mmc3.xlsx-Sheet1-Gene_Name; mmc3.xlsx-Sheet1-GENE
Caption: 10 (0.27) replicated in PhenomeXcan with the same direction of effect (P < 0.0008 **Table S2**)  Table S2. PhenomeXcan Replicated Gene-Trait Pairs, Related to Table 2
Genes (17): CBL, UBE2Z, ISCA2, NLRC5, SLC20A2, SMIM29, SETD9, TMEM258, BAK1, SLC22A4, VPS45, ZBTB38, RASA2, GPR84, SMIM19, CETP, PGP
